Paper: PMC12507645
Gene lists read by software from the paper's tables and supplementary files (Rummagene). Names were converted to human gene symbols, whatever the organism studied; row order is not kept.

Column: Table1.docx-0-Gene_Official_Symbol
Genes (28): ADAM17, AR, BRD2, CA2, CALM1, CCR5, CHEK1, CYP1A2, ENPP2, FABP5, FGFR1, HRH3, HSP90AB1, HTR7, IRAK4, JAK1, LTC4S, MAP3K8, MAPK14, MAPK8, NUDT1, PAK1, RBP4, SIRT2, STK24, TRAP1, TRPV1, TYK2

Column: Table1.docx-0-Gene_Official_Symbol_1
Genes (27): AKT1, BRD2, CDK1, CDK8, CHEK2, CLK2, CREBBP, CYP2C19, CYP3A4, DAPK1, ESR1, F2, FBP1, HNMT, HRAS, HRH4, ITK, KDR, LCK, NOS1, NRP1, PARP1, PLA2G2A, PPARG, PRKCA, SSTR4, TACR1

Column: Table1.docx-0-Gene_Official_Symbol_2
Genes (27): ADCY10, ADORA3, ADRA1B, CASR, CMA1, DHFR, EED, FABP4, HINT1, HSPA1A, HSPA5, KLK7, MAOA, MCL1, MDM2, MET, MPO, NNMT, NOS2, NR1H4, OXTR, PARK7, PLAU, REN, RIPK1, TERT, TGFBR1

Column: Table1.docx-0-Gene_Official_Symbol_3
Genes (27): AURKA, BRD4, CCR3, CD38, CDK6, CHRNA3, CTDSP1, EP300, EPHA2, EPHB3, ESR2, F9, HRH1, HTR3A, JAK2, MAPK10, MKNK2, NAMPT, NOS3, PFKFB3, PRMT5, PTGS1, PTPN1, RET, RIPK2, TLR8, WEE1

Column: Table1.docx-0-Gene_Official_Symbol_4
Genes (27): ALK, BRAF, CHRNA7, CSNK1E, CSNK2A2, EPAS1, ERN1, FYN, HRH2, IFNAR1, KIT, KRAS, MAP2K7, MAPKAPK2, MMP7, NR1D2, PADI4, PDPK1, PIK3CA, PIK3CG, PNMT, RARG, ROCK1, RORC, SGK1, SYK, TRPM8

Column: Table1.docx-0-Gene_Official_Symbol_5
Genes (27): ACP1, ADAMTS4, ADRA2A, ADRA2B, ADRB2, AHR, AKT2, BTK, DDR1, DNPH1, DPP4, EPHB4, ERBB3, HSPA8, IGF1R, JAK3, KCNA3, MAP2K1, MAPK1, MMP13, PTGER4, RPS6KB1, SRC, SSTR2, ST14, TACR2, XIAP

Column: Table1.docx-0-Gene_Official_Symbol_6
Genes (27): ABCB1, ABL1, ADRA1A, BCHE, CACNA2D1, CDK12, CDK2, CHRNB2, CSNK2A1, CTSG, CYP2D6, DOT1L, EGFR, EPHX2, GSK3B, HSP90AA1, MAP3K14, PDE4D, PIK3CD, PLA2G2E, PRKACA, PRKCB, RPS6KA3, SSTR5, TNF, TP53, ULK1

Column: Table2.docx-0-geneName
Genes (20): AKT1, EGFR, EP300, ESR1, FYN, GSK3B, HRAS, HSP90AA1, HSP90AB1, JAK2, KRAS, MAPK1, MAPK14, MDM2, PIK3CA, PIK3CD, PRKACA, SRC, TNF, TP53
